Paper: PMC3309470
Source: Rummagene, which extracts columns of genes from supplementary tables. Genes are given as human symbols even where the study used another organism, and not in the table's order.

Column: tp201152a.nxml--Unnamed_0
Caption: The detailed descriptions of the samples screened for each NMDAR gene are mentioned in **Table 1**  Genes and samples screenedGRIN1GRIN2AGRIN2BGRIN2CGRIN2DGRIN3AGRIN3B
Genes (7): GRIN1 GRIN2C GRIN2B GRIN2A GRIN2D GRIN3B GRIN3A
